Paper: PMC11742684 (part 2 of 2)
Source: Rummagene, which extracts columns of genes from supplementary tables. Genes are given as human symbols even where the study used another organism, and not in the table's order.

Column: 41598_2025_86134_MOESM2_ESM.xlsx-S4-Supplementary_Table_S4_Vitiligo_related_genes_were_downloaded_from_Opentarget_platform
Genes (1116): IL20 ICAM1 RSBN1 ITPR1 TEC XPC IGF1 S100A1 SESN3 PRDX3 RNF39 ORAI1 SST SLC29A3 IL21R NOS1 CALCOCO2 CSF3 SLC6A15 ACSL4 CRH KRT1 IFI6 FGFR3 LYST ITGA5 FCRLA TLR8 CASP3 PKHD1 RALY YWHAE NT5E MT-ND1 PLXNC1 KCNJ13 PDE4D COXFA4 SMOC2 CXCR6 OCLN MAP1LC3A SLC6A17 DNAI3 RAB11A GRID1 FADS1 NDUFAF4 SPATA31D3 WNT6 CCL2 RYR1 RAB5C TDO2 MCL1 ANXA5 DCT DOCK7 IFIH1 FCRL3 IDH2 TMPRSS3 ALOX5 BLOC1S5 TOX DDX41 TNFRSF1A CSDC2 GCAT CA2 SOX5 GADD45A GDF11 PTPN22 CD4 DUOXA2 PPIB TLR10 FOXN1 NQO1 PPARD PPARA EBNA1BP2 MUC1 BTK RFTN1 KLRG1 CD59 LAMP2 CTNNB1 IL20RA MT-ND2 DAPK1 CETP NDUFC1 AQP3 ADIPOR1 GABARAPL1 RAB27A VDAC1 VPREB1 STRN3 KHDC3L DDR1 OTUB1 CLU HK2 PPP3CA MTOR CEP72 HLA-DQA2 NDUFS3 ITGAE FGF2 PHF11 STAT4 ITGA1 CCL27 CXCR4 UVRAG EDN3 DNAH8 TNFRSF9 PIK3CB CDH2 MLANA IFNG PBK VTCN1 TBK1 IL36A STAMBP CALR PDPK1 MICA NDUFB3 BAD MAPK1 CFAP36 PHGDH JAK2 CD74 KCNJ5 RPS20 TSLP DCTN1 SLC45A1 ENO2 AZGP1 CD69 GLI1 PMP22 FBXO45 ACTB TP53INP2 DUSP4 KLRD1 SATB1 GPX4 AP3B1 IL33R CIART FEM1A SOD1 KEAP1 NFKB2 CXCL10 IFNL2 HLA-F THBS1 CAPN3 CXCL11 PLEKHS1 TNFSF10 TFRC SOX1 GATA3 NDUFAF2 SP1 PDK1 TXK TRPM2 IL2RA LAMP3 FMO5 HSPA9 C2 NDUFA11 MTMR2 CD46 SEMA4D CD207 CAPN2 ADAM17 MX1 SQSTM1 SYN2 RBP1 IL5 ETS1 CRP IL3RA EIF2S2 DDC PPARG IL24 IL38 ANGPTL4 CLOCK ALX1 GPR143 TUG1 HPS5 OFD1 EDNRA NLRC4 CASP7 IFNLR1 TRIM21 MKI67 PDE4C NOS2 MBD4 TGFBR2 RIPOR3 HLA-C ADCY1 CFP ACOT4 NUF2 ATG2A MRTFA ACKR3 ACE SMN1 PKD2L1 CLEC12B CBLIF HRAS STK25 RAP1B KCNJ1 TOB2 CACTIN ALDH1A3 DYSF GRM3 TLR9 CCL19 CXCL8 OR7A5 NDUFA3 LPO PEG10 RELA ATG7 CCL21 TM4SF19 NDUFA6 CTSW HMOX1 PTPRC SNU13 FARP2 AFG2A LZTS1 CYP11A1 ITGA3 NEK6 HLA-DQA1 UQCRH USP18 IL22 CAMP SHTN1 USF1 PEX3 PPARGC1A BHLHE41 CD274 GPM6B SUPV3L1 TNC HLA-DRB5 RO60 HNRNPA3 SSB IFNE GABPB2 ATG13 CFB TNF CSF2 KIR2DL1 SLC24A5 CHRNA9 MAPKAP1 RIPK1 NDUFB4 IL34 TYMS COXFA4L2 TREM1 IFNA1 NDUFS1 TOR1AIP1 KIT PNOC HGF F2RL1 MDM2 PODXL PAGR1 ACYP1 BDNF TRMT112 TNFSF11 CDH3 KITLG NLRP3 SCAF1 KRT2 MYC EMP2 TH BCL2L11 NFKB1 GPR158 LGI1 POLR3H TAAR1 MSRA HLA-DPB1 TNFAIP3 HLA-DRB1 ACSM3 UBASH3A HSPA1B PSMB7 GJB6 DPP6 IL11 BMAL1 RBL2 NRAS CCL20 ARNT2 SELPLG CEP19 ACSM6 MAPK8IP1 JKAMP PCSK2 IL1B ABL1 IL4 CASP4 GSTT1 MYO5A EIF2AK3 APOL1 CRY2 PDLIM7 MFN2 S100B LRR1 ATP7A IFNGR1 MYB EPHA5 RERE HMMR SYK NDUFB7 GZMB PDCD1 NDUFB2 NDUFAF3 ACOX2 NFATC1 HERC2 PXN ELN DNMT1 DRD1 CCR5 EMB GCG ACOT2 MSH6 SOCS1 USP34 SMAD3 CDK6 CEBPG SH2B3 CEP43 BTNL2 DRD5 MC4R EOMES CXCL12 ATM VARS1 IL2RG PRF1 KIF1B POMC ITGB4 MC5R MT-ND4L GCLC S1PR1 FOXD3 PNPLA2 EPG5 HSPA1A CD48 IL13 ADAMTS9 CPVL VAMP1 ADAMTSL5 SFRP2 AKT1 IFNL3 WIPI1 CDKN2A ZNF365 P2RX7 DAPK2 TMX4 CANX NDUFA1 PPBP PLD1 DNAH5 ZNF280B HPS4 HLA-DPA1 MIF CIITA GSDMD ERCC1 TP53AIP1 FBXO11 FMNL3 ATG12 GPNMB NOX4 ULBP2 PDE4A CD244 AMY2A MYEF2 SOD2 POLR1H GDF15 TPH1 GSTP1 CDX2 NDUFS2 GAD2 MMP2 IL15 IL31 FOXP1 NOTCH1 CCT8 CKS2 S100A9 ADPRH GAPDHS ITGAM REL TSC2 NFATC3 GMPR SERPINA1 SLC45A2 C1QTNF6 PIGX MAGEB2 SPATA31D1 MYO6 TF TYR PDIA4 ZC3H7B IGFBP5 BRAF CCR8 BMP15 IL19 PKM MIA HSPA8 AOC3 NCR3LG1 LAG3 TGFB1 INPP4B SERPINA12 FABP4 CDK4 CD8A FOXO1 REV1 ITGA6 CYCS KCNK4 RB1 CXCL1 PON1 PTGFR SLC44A4 CD1B GPD1 CDH13 NDUFS7 PPP4R3B TRIM63 FGF7 LILRB2 CASP6 AIM2 TPO TBX21 CCDC134 CD40LG ATG4C CBFA2T3 NRAP PF4 GPX1 BID GSR PSMB8 EGFR CDC5L CCL8 NDUFA8 RPS6KA4 NDUFS8 RHOH PDGFRB CYP2C9 IL7R CASP1 IL37 NFAT5 CXCL9 PAH SIRT3 PLOD1 ALDH1A1 BECN1 PPP1R3A MMP3 LEMD3 TICAM1 CARHSP1 EDNRB FKBP1A CCL17 PPEF1 RGS1 RICTOR ITGB1 CDH1 GAD1 ARMC9 CILP NKTR EDN1 IL17RA CLNK CPEB2 ADRB2 KRT19 EFNA5 BAG3 FANCA MCHR1 CHI3L1 IL22RA2 GPT IRF4 TLR7 XPA LAMP1 ATN1 PYDC1 IL2RB VDR CCL22 NDUFAF1 NPS TFF2 WNK2 AIRE NDUFS4 LTA CCN3 IL7 BCL2 PTPN1 SOX9 MAFG CXCL13 CCND1 IL2 DEF8 FLYWCH1 DKK1 FLI1 SIRT7 WIF1 KIAA1549L NDUFB11 CYP1B1 NF1 SERPINB9 ZDHHC8 BANK1 ESRRA ACO2 NBEAL2 MBL2 TLR4 MAP3K5 TRPM1 CDK5RAP1 LILRB1 RNPC3 NLRP1 DIABLO GNLY GRHL3 CRABP1 CDH23 TNFSF4 NRXN3 NFE2L2 NRG2 TLR3 NR3C1 MYG1 INS S100A8 IL1A CHIT1 MPO ATP5PO COL18A1 C11orf97 ALOX15 LEP CXCR5 CUL1 JAK1 LGR4 COL4A3 IL6 CCR6 SERPINA2 TAC1 CAT MITF BNIP3 IL20RB GGTLC3 FPR2 TNFSF12 IL9 LAMB2 NR1H3 TBCE CDK1 CSNK1G3 RAG1 HAVCR2 OAT BMX MT-ND3 IL3 APLP2 NDUFA12 CP ACTA1 IL1RN BCHE NDUFV3 PHTF1 RAB5B OR2C1 PRDM16 CREB1 COL6A5 TSBP1 MLKL CHN2 TEF PLCB3 SLC35F1 RENBP SLC3A2 DHFR CD80 MAP2K7 TG PDIA2 EGLN2 RPS6KB1 PER1 PPP1R14B STIM2 MT-ND6 NDUFA7 NELFCD FAM76B FSHR THPO NCAM1 GPD2 RGS19 WWOX PTK2 AOC1 NOTCH4 CD1C NDUFS6 RPGRIP1L KRT15 MOGS TUBB2B TSC1 FURIN S100A4 IFI27 DIP2A HMGB1 PPIG ACOXL BAX SAT1 COX5B GSTM1 CRHR1 SOD3 DEFB1 SERP1 EXT1 KLRC1 IFNAR1 VEPH1 NDUFC2 AHR SETDB2 MSRB2 PAX3 FCAR FN1 CUL7 CACNA1A MRPL47 AXIN2 CD19 CD27 TAOK1 SUCO PEX5 RHD ZFP90 SOX10 ASAH1 STAT3 ERBB3 KRT16 ANKRD6 TXN LRP1 ZMIZ1 TSHR PRKDC KRT6A SEPTIN2 PTEN ATXN2 STRN TRPM7 SPHK1 GNAQ IL18 STIM1 IL17A SGCG RPS26 TP53 ISG15 S100A12 CD86 SLC7A11 PTGS2 NUBPL PRL CD79A CIRBP SULT2A1 MFSD12 IL22RA1 EEF1G IRF3 PHETA1 RSAD2 KCNH4 HIF1A APEX1 PCNA PDGFRA KLRK1 GOLGA6L24 RACK1 IGSF11 HSPA5 SLC11A1 LITAFD PDIA3 FAM114A1 NDUFA13 TYRP1 RAB13 SNAP25 NR5A2 STAT1 PSMB9 NDUFB8 IRS4 PDE4B MICB FAP RRM2 GCH1 KRT14 PNMT PMEL ALOX12 GABARAPL2 TP73 PLPPR4 RFX6 CALCA TGM2 HSPA4 CD44 HSP90AA1 MT-ND4 GCLM PIK3C3 NPY ANGPTL8 IL33 RAB25 NDUFA2 GLI3 TXNDC5 NLRP10 HRH2 VEGFA CXCL16 HLA-E FAS NDUFB5 CHRNA4 POSTN SPATA2L RORC IL36G ACHE SUOX GDI1 CD28 HLA-G F2 RTN4R NRDC NFATC4 BATF MAOB HRH1 NDUFS5 MMP9 FASLG VWA7 ADCY10 IDO1 SUMO1 CEP57 KIF1A NDUFB6 LAMB3 PARP12 CATSPERZ ASIP XBP1 SERPINE1 C3 CYP19A1 USP8 SLC1A2 CCDC88B RHO FRYL DDIT3 RPL17 CENPI CCL5 TNFRSF12A CD55 NDUFAB1 L1CAM ZNF395 NGFR NDUFA5 BACH2 ECT2 NAB1 FOXO3 KDR HTATSF1 SFRP5 ATOH1 ATP6V1G3 IL1RAPL1 MSMB ZNF90 PDCD4 NDUFB9 NDUFB10 MTHFR PLD2 BIRC5 CDK2 OGG1 MCUR1 JAK3 GDF9 KCNJ12 IL10 LEF1 HLA-A PLCG1 OLFM1 CA14 SAXO6 PLP1 CDK10 ACOT1 CCL3 ADAMTS20 FTO SENP1 LGALS9 IFITM1 HLA-B CX3CL1 FHL2 BCCIP BTG3 PRMT1 DCX XRCC1 CXCL14 PNPT1 XDH CX3CR1 HBD HSPB9 FOXL2 NR1D1 IKZF4 HSD17B1 DDX6 MC1R RCBTB1 TLE4 PMCH VCAM1 QDPR LPP ARRDC3 IFNB1 ITK CXCR3 GDNF IL17RB NRROS DPP4 VDAC2 ENG SIRT1 COMT ARID5B MAOA NDUFV2 ABO TLR2 LARP7 OPRM1 ZNF276 GRID2IP IFNA2 ADAM10 AHCY IGLON5 CASP8 SOAT1 ATG5 MAPK14 EEF2K ITGAX CYP1A1 ERN1 CLEC4C ASIC2 KLRB1 RPTOR IL26 KCNN2 LRP6 TMEM70 KAT2A PSMB10 CARTPT GP2 MT-ND5 NDUFB1 APOE FOLH1 TNFRSF11A IL17F TGM4 TBC1D17 C4A GPR173 HSPA1L NDUFV1 NDUFA9 TYK2 IL16 GAST LDLRAD1 TLR1 VRK1 CTLA4 FOXP3 SPATA31D4 HPD IGFBP7 POU3F3 ERBB2 MSRB3 ACSBG1 STX17 SDC2 ESR1 GRM4 CBR1 PTH CCR7 MCOLN3 PRDX5 CHAD UBE2I BCL2A1 VIP HPGDS HP TGFB3 STAT2 HSPB6 GSTA1 MARCO ALB CD40 RNASET2 APBA2 ADAM8 ZIC1 GPR137 IFNL1 USP47 TNFRSF21 PTP4A1 RHOJ CYP27B1 NDUFA10 PML LGI3 IFI30 TRERF1 MAPK8 OCA2 HMGCR PPP1R15A RBP3 MEI1 DCUN1D1 ICOS PPP3R1 FOS MUC15 NEK10 SERPINB6 SERPINA7 PCBD1

Column: 41598_2025_86134_MOESM2_ESM.xlsx-S5-Supplementary_Table_S5_The_SMR_analysis_was_employed_to_analyze_the_association_between_deCODE_s_pQTL_and_vitiligo; 41598_2025_86134_MOESM2_ESM.xlsx-S5-Unnamed_2
Genes (55): UBD SAA1 ADAMTSL1 KIR2DL3 PTGDS SGK3 HIBCH LTF S100A2 FKBP1B MAPKAPK2 ADGRG1 SPINT3 ECI1 C1QL1 GRAP2 TSG101 GLB1 GZMB CTSH F7 SERPINA9 LAMC2 ALOX15B PSG9 REN FGF2 IGFALS PLA2G2A CA6 TEC LGALS4 CXCL10 NPW HPCAL1 LY9 SAA2 CDNF INSL5 GRHPR CTSS SYT11 MPPED2 NTRK2 PKLR IRF2 TMEM132B TYRO3 LCN2 COL6A1 DHX58 S100A6 ST6GALNAC6 APLP2 STX8

Column: 41598_2025_86134_MOESM2_ESM.xlsx-S6-Supplementary_Table_S6_The_SMR_analysis_was_employed_to_analyze_the_association_between_UKBPPP_s_pQTL_and_vitiligo; 41598_2025_86134_MOESM2_ESM.xlsx-S6-Unnamed_2
Genes (23): PLA2G2A PKLR ADGRG1 HPCAL1 CDNF STX8 GRAP2 CTSH LCN2 TYRO3 CTSS LY9 PTGDS MAPKAPK2 FKBP1B CXCL10 GLB1 KIR2DL3 SERPINA9 GRHPR F7 FGF2 SPINT3

Column: 41598_2025_86134_MOESM2_ESM.xlsx-S7-Supplementary_Table_S7_The_SMR_analysis_was_employed_to_analyze_the_association_between_eQTLGen_s_eQTL_and_vitiligo; 41598_2025_86134_MOESM2_ESM.xlsx-S7-Unnamed_2
Genes (9): MAPKAPK2 FGF2 KIR2DL3 STX8 ADGRG1 CTSS F7 CTSH GRHPR

Column: 41598_2025_86134_MOESM2_ESM.xlsx-S10-Supplementary_Table_S10_Gene_list_selected_by_LASSO_and_SVM-RFE_methods
Genes (13): MICB LGALS9 F2R LILRB4 LCN2 PI3 UTY RAP1GAP2 USP9Y CTSS COL13A1 PTPA STAT3

Column: 41598_2025_86134_MOESM2_ESM.xlsx-S10-Unnamed_1
Genes (24): PTPA MT1E CD1D IFI44L PIGC LCN2 ADCY3 POLA1 LILRB4 IFIT1 F2R ZFY MICB CTSS AZGP1 PI3 UTY MX1 SERPING1 EPHB1 STAT3 RAP1GAP2 COL13A1 CHST2

Column: 41598_2025_86134_MOESM2_ESM.xlsx-S11-Supplementary_Table_S11_Feature_gene_ROC_results
Genes (11): F2R RAP1GAP2 COL13A1 UTY PI3 LCN2 PTPA CTSS MICB LILRB4 STAT3

Column: 41598_2025_86134_MOESM2_ESM.xlsx-S12-Supplementary_Table_S12_Vitiligo_lesion_single-cell_analysis_-_cellular_markers
Genes (828): CHCHD2 PSMA5 RAC1 RSL1D1 CFL1 LY86 HLA-DRB1 SELENOW NDUFB1 PPP1CB NAGK CRIP1 TSPAN4 H2AJ SLIRP MT-ND3 GLIPR1 STXBP6 HCLS1 CD3E SLC29A1 BACE2 YWHAH SEC62 LY6E LCK RPL7 SLCO4A1 KLK11 STUB1 MAD1L1 LTC4S RPS6 ATP6V1G1 COX6A1 FDFT1 HEBP1 LAMTOR2 DSG1 COX7A2 IRS2 CXCL14 CALM1 IFITM3 SDHB CALM3 CTSS PYCARD PKIB NDUFB8 OSTM1 RETSAT HLA-F PHLDA1 PRDX5 TMED10 TYRP1 ANKRD28 NDUFC1 CDC37 RAB5C GPR155 SLC2A1 RAC2 PRDX2 HACL2 CTSC JUND TMEM179B CRYAB FTL CD164 CRIP2 TMEM50A PPT1 MACROH2A1 SUSD3 CD48 MARCKSL1 TNFSF10 GMFG NME4 EXOSC7 MAP1LC3B LTB STMN1 TMEM258 PRXL2A TRPM4 TTC3 LMNA C19orf33 DNAJC1 GADD45GIP1 TYR SSR4 PPP1R14B MRPL27 SUMO1 SPINT2 ATP6V1B2 FTH1 PABPC1 RAMP1 KRT16 AQP3 S100A8 HSPD1 UCHL3 PDZK1IP1 RNF24 TFAP2A KRT6A PCSK2 SOD1 MAGED2 S100A9 CA12 PPP1CA GTF2F2 KLF4 MCRIP1 YWHAQ DEGS1 S100A1 UQCR11 DCT NT5C NDUFS8 NDUFA1 SDC1 COTL1 CD52 TXNIP HSD17B14 SERPINB6 PKM CYB5R3 EPCAM BSG ZFP36L1 FKBP8 CARD19 MRPL33 PFN1 CBR1 LGALS3BP ZNF706 VPS29 CD151 SLPI EIF5A KRT1 PTMS PKP1 CPVL TXN CD86 HCK SLC1A4 HLA-DPB1 PNKD OLFM2 MFSD12 HOPX ALOX5 KRT10 SLA CLEC4A CYTIP CKLF SELENOK RAB7A LRRFIP1 FCGBP SLC38A1 MT-ND5 DSTN ADI1 TSPO IFI27L2 CD59 ETFB HSPH1 EMP3 GYPC CIAO2B CRYM COX8A MRPL14 PFDN2 PSAP PLP1 ACTB RSL24D1 ARPC5 SNX3 NDUFS6 ALDOA NDUFB7 GNG5 CAPNS2 ARL6IP1 SELENOS TRAPPC1 ANP32A ACTN4 IL20RB MYL6 RNF5 ARHGDIB MT-ND4L NDUFB11 RTN4 TMBIM6 TMEM123 CALR NDUFAF3 HCST DSP MRPL41 CENPP SNCA CD37 CYSTM1 CISD1 TRPM1 CD47 COXFA4L2 PTGS1 TBCA TCEAL9 HES4 ARPC1B YWHAZ CCDC80 TCF25 SPI1 RBPJ TRIM29 TAGLN2 MCOLN3 SPTBN1 LGALS3 SCD TAPBP RHOG PERP ISG15 NDUFA11 MT-ND1 ARF3 CIB1 ANXA6 CTSZ IER2 ASAH1 MIEN1 NAP1L1 IL32 ITM2C HSPA8 CXCL16 S100A2 ENPP2 ADGRG1 MITF CST7 CD1E PSMA3 S100A16 CRABP2 WDR83OS EID1 NUPR1 RTL8C SBSN DAPL1 CDH3 MT2A TUBB4B RPLP0 COXFA4L3 HSBP1 ITGB1 LY6D FRMD4B FKBP1A APOE HSD17B10 OS9 PHGDH FIS1 TCEAL4 PLD3 TMEM219 MTDH TACSTD2 PDXK PTPRF SRP14 VPS28 BCAN CSTB ATP5PF ANXA11 DSTYK RNASET2 RPL13 CAT UBE2L6 MLANA NDFIP2 PTPRC NBDY TYMP CRABP1 MT1E AK1 CD83 CTSF ARL4A ATP5MC1 DMKN RALBP1 CACYBP PSMB4 CAST PCBP1 PLOD3 CST3 GMPR PIR FCER1G LRPAP1 CYB561A3 CTSB SELENOP IGFBP7 PSME1 TBCB RPLP1 CAP1 FBXO7 RENBP MFGE8 HLA-A COX17 ITGB1BP1 CD53 SAT1 GCA CLEC2B TMEM14C STAP2 SLC66A3 VTI1B RNASE6 SKP1 RPL5 MNDA HLA-DMA FXYD3 FCGR2B CDC42 SRSF7 EVI2B PPP1R15A MT-CO1 OST4 NDUFAB1 NAA10 MAPRE1 RPS8 MT1X IMPDH2 PSMB7 RGS1 RPS18 KMT2E SAT2 MPC1 VIM GSTO1 MGST3 SMIM29 SUPT4H1 CYC1 CAMTA1 HSPA5 POMP TMEM147 CLIC1 SARAF NCOR2 SERF2 HDDC2 EMP1 ELOB POLR2L ARHGDIA HLA-B CSF1R SIGIRR LYPD3 RHEB MRPL12 SERPINB5 CAV1 NDUFC2 SERPINF1 BRK1 VAMP8 UBL5 GAPDH AKR1A1 SPCS2 CHCHD10 TMEM45A SEC11C PSMB8 MT-CO3 COPS8 DPYSL2 IMPA2 FAM174C PSMB3 CTSD LCP1 MYO5A DAD1 GET3 TPP1 DBI KIT CCNI FRZB AP2S1 MT-ATP6 ARL2 RTF2 MT-CO2 VAMP5 TAX1BP3 TMEM54 TEX264 S100A11 MSRB2 SUB1 MT-ND4 LGALS7 APOD DNAJC15 RAB32 RPS27L CSTA GSTP1 REXO2 TFAP2B TMED9 MRPS15 SYNGR2 CCL27 RSRP1 TRA2B KRTCAP2 GPNMB LGALS1 HLA-DRA HSP90B1 IDH2 CCND1 GLTP KCNAB2 CBX3 RPS19BP1 TMSB4X BANF1 ALOX5AP CAPN3 EBPL SLC25A4 JOSD2 NINJ1 GNAI2 RPL10A LST1 HMGN2 DRAP1 ENY2 DUT MBP CSNK2B GTF3A ATP6V0E1 SEC61G IAH1 COX5A PTTG1IP RGS2 HNRNPDL NPC2 COX7B TSPAN3 MCL1 SEC11A BRI3 AIF1 HLA-E CAPZB EIF1AX ARL6IP5 CALD1 ST14 ICAM3 HMGN3 TPM4 HES1 TSC22D1 FBXW7 BST2 DAAM1 PTTG1 DEFB1 PRELID1 PSMB9 PGK1 CLEC11A TUBA1A PEBP1 IFITM2 DAZAP2 RALY DYNLT1 S100A10 LAMTOR4 SLC39A6 IL13RA1 SLC18A2 DSC3 HLA-DQB2 GRN ATG3 CEP72 ZFP36L2 PDIA3 EIF1 H2AZ1 CAVIN3 LGALS7B RABAC1 HMG20B NFE2L2 TMEM59 IER5 CHCHD6 BAZ1A QPRT YBX3 FAAP20 JUP TIMP2 NDUFS7 ATP6V0B SUMO3 SFN HLA-DQB1 ACTR3 MT-CYB KLF5 CD3D PIN1 C1orf21 POLR2F MSN MAP2K1 SPARC CYBA PARK7 GPR143 SMIM7 PTPN6 JUN TPPP3 PKP3 PFDN5 PRDX4 PMP22 CNPY3 UBB COMT LAGE3 CMPK1 UCP2 ARPC3 AHNAK2 NSG1 TSC22D3 B2M PRDX3 QPCT PET100 MLEC GABARAPL2 HLA-DMB TOMM7 CUTA PRMT2 C1orf122 GSTK1 RAP1A RNF181 CBR3 PRKCB CD63 AGPAT2 ATF4 MIF MYDGF TXNDC17 ARL6IP4 ANXA5 ALDH2 ITGB2 TIMP1 TPI1 CYRIB FXYD5 LGALS12 NDUFB9 S100A14 RBM3 S100A6 SLC24A5 CD1A CD81 ID2 CD74 CD44 SH3BGRL3 LGI3 FCGRT KRT2 SERP1 HNRNPA2B1 CLEC12A IFI6 GPM6B NDUFB2 SLC25A5 PSME2 NAPA HACD1 MIA TUBA1B ACTR2 NDRG1 OSTC SRGN UBR4 GNB2 TMSB10 CD207 DPP7 IFNGR1 LAMTOR5 H2AZ2 ATRAID PLEK2 VKORC1 NUDT1 EGR1 TUBB MRPL2 RHOC GJA1 SNRPD3 RTL8A PRELP TIMM8B MT1F NDUFA13 GDI2 SDF2L1 KRT5 CTSH DNAJA1 PHB1 HSPB1 PRDX1 AOPEP AK2 GNA15 COXFA4 ATOX1 COMMD4 ATP5ME IL2RG BTG2 PDLIM1 LAPTM5 FABP5 NDFIP1 CXADR TRAPPC6A S100A13 NDRG2 TBC1D16 PMEL SSR3 PAK1 PDIA6 EIF4E2 RGS10 NDUFB4 PEA15 DEK IFI16 HLA-DPA1 TCEA2 AP2M1 ABI3 UQCC2 COPRS STK17B CMTM6 GPSM3 IFI27 MANBAL KRT14 CAPZA1 KHDRBS1 FOS PSMB6 HNRNPA0 LDHB PRR13 RHOA CTSA CLNS1A CDC42EP3 DDX5 PYURF TM7SF3 PPIB CHMP4A DNAJB6 SLC38A2 ALDH3A2 HLA-DQA2 FCER1A SSR1 LGALS9 S100A4 NENF SELENOM SDCBP CD99 BUD31 GNAS AHNAK REEP5 DPM3 GSN EMP2 ATP6V1F NOP53 HIBCH TUBA4A ARPC4 CORO1A DYNLRB1 CAPZA2 PAG1 GNG11 UBE2D3 VAT1 CNPY2 GLRX JPT1 S100B FGL2 HMGN1 UBE2E1 HERPUD1 BEX3 ISCU GATA3 GPX4 LAD1 EDNRB PLXNC1 ATP5MK ATP1B3 ATP5F1E VAMP2 ANXA1 CCDC107 NFIC TIMM13 ATP5MG STX7 TYROBP HLA-DRB5 LAMP1 PHPT1 AP1S2 VASP NICOL1 COX6B1 LSP1 DHRS7 CDHR1 LITAF HLA-DQA1 ROPN1B PSMA7 CKB CMTM7 TMEM205 UQCRQ TMEM14B SYNGR1 CD2 GADD45B HPGDS TMBIM4 HLA-C
